Paper: PMC8261504 (part 12 of 183)
Source: Rummagene, which extracts columns of genes from supplementary tables. Genes are given as human symbols even where the study used another organism, and not in the table's order.

Column: ADVS-8-2101458-s013.xlsx-S_Table_8_3_GSE21032-Unnamed_11
Caption: Supporting Table 8.3  Click here for additional data file
Genes (2485): A2M, AACS, AADAC, AANAT, ABAT, ABCA1, ABCA8, ABCA9, ABCB1, ABCB9, ABCC1, ABCC3, ABCC9, ABCD1, ABCF1, ABCG5, ABHD14B, ABI3BP, ABL1, ABL2, ABLIM1, ABRAXAS2, ACADS, ACADVL, ACIN1, ACO1, ACOD1, ACOT7, ACOXL, ACP5, ACSL1, ACSL4, ACSL6, ACTA1, ACTB, ACTG1, ACTG2, ACTL7B, ACTN1, ACTR1A, ACTR1B, ACTR2, ACVR1C, ADA, ADAM10, ADAM12, ADAMTS17, ADAMTS5, ADARB2, ADCY1, ADCY2, ADCY3, ADCY6, ADCY8, ADCY9, ADCYAP1R1, ADD1, ADD2, ADD3, ADGRA3, ADGRG6, ADGRL4, ADH1B, ADH6, ADI1, ADIRF, ADM, ADO, ADRB2, ADSL, ADSS1, AEBP1, AFDN, AFF1, AGA, AGGF1, AGL, AGO2, AGPAT1, AGRN, AGXT2, AHI1, AHNAK, AHSP, AK1, AK3, AKAP19, AKAP4, AKAP9, AKIRIN1, AKR1C3, AKR1E2, AKT1, AKT2, AKTIP, ALCAM, ALDH1A1, ALDH1B1, ALDH2, ALDH3A2, ALDH3B2, ALDH9A1, ALDOB, ALG5, ALOX5, ALPK3, ALS2, AMD1, AMER1, AMER2, AMIGO2, AMOTL1, AMPD1, AMT, ANAPC10, ANAPC5, ANGPT2, ANGPTL2, ANK3, ANKRD11, ANKRD17, ANKRD26, ANKRD36B, ANKRD44, ANLN, ANXA1, ANXA11, ANXA3, ANXA5, ANXA8, ANXA8L1, AOX1, AP1M2, AP1S1, AP1S2, AP2M1, AP3S1, AP4B1, APC, APC2, APEX1, APH1B, APLF, APLN, APLP2, APOA5, APOB, APOC1, APOE, APOL1, APOL3, APP, APPBP2, APRT, AQP2, AQP3, AQP5, AQP9, AR, ARC, ARF1, ARG1, ARHGAP29, ARHGAP32, ARHGAP35, ARHGAP42, ARHGDIA, ARHGEF15, ARHGEF7, ARID3C, ARL1, ARL4A, ARL4C, ARMC9, ARMCX2, ARPC3, ARPC5L, ARSJ, ARSK, AS3MT, ASNS, ASTN2, ATAD2, ATAD3A, ATF3, ATF4, ATG16L1, ATM, ATOX1, ATP10D, ATP11A, ATP12A, ATP1B1, ATP1B3, ATP2B4, ATP5F1C, ATP6AP2, ATP6V0A2, ATP6V0E1, ATP6V1A, ATP6V1E1, ATP6V1G1, ATP6V1G3, ATP8B3, ATPAF1, AUNIP, AURKB, AXIN1, AXIN2, AZU1, B3GALNT1, B3GALT1, B3GALT6, B3GNT2, B4GALT1, B4GALT6, B4GALT7, BAAT, BACE2, BACH1, BAG1, BAG3, BAHCC1, BAIAP3, BAK1, BANF1, BARD1, BAX, BBC3, BCAN, BCAP31, BCAR1, BCAR3, BCAT1, BCHE, BCL10, BCL11B, BCL2, BCL2L1, BCL6, BCL7B, BCR, BDH1, BECN1, BICD1, BIRC3, BIRC5, BLK, BLM, BLNK, BLZF1, BMI1, BMP1, BMP5, BMP7, BMP8B, BNIP3, BNIP3L, BOP1, BORCS8-MEF2B, BPGM, BPHL, BPNT1, BRCA2, BRD3, BRDT, BRF1, BTF3L4, BTG2, BTG3, BTN3A2, BUB1, BUD23, BUD31, C17orf58, C19orf12, C1GALT1C1, C1S, C1orf115, C1orf116, C1orf216, C2, C2orf80, C3AR1, C3orf80, C5AR1, C7, CA12, CA4, CA6, CA8, CABIN1, CABYR, CACNA1G, CACNG2, CACYBP, CAD, CADM1, CADM3, CADPS2, CALCR, CALCRL, CALD1, CALHM6, CALM1, CALM2, CALM3, CAMK1, CAMK2B, CAMK2D, CAMKK2, CAMP, CAMTA2, CAP1, CAPN2, CAPRIN2, CAPZA2, CASC3, CASP3, CASP6, CASP7, CASP8, CASQ1, CAT, CBFA2T2, CBL, CBR1, CBX3, CCDC25, CCDC6, CCL11, CCL13, CCL2, CCL20, CCL23, CCL3, CCL5, CCN1, CCN2, CCNA1, CCNA2, CCNB1, CCNC, CCND1, CCND2, CCNE1, CCNE2, CCNF, CCNO, CCR1, CCR5, CCR6, CCR7, CCR9, CCT5, CCT7, CD14, CD1A, CD2, CD200, CD207, CD22, CD226, CD24, CD28, CD34, CD36, CD37, CD38, CD3E, CD4, CD40, CD44, CD52, CD53, CD59, CD63, CD68, CD69, CD74, CD80, CD82, CD86, CD8A, CD9, CD99, CDA, CDC14A, CDC25A, CDC25B, CDC25C, CDC26, CDC27, CDC42, CDC45, CDC50B, CDC5L, CDC6, CDCA5, CDH11, CDH15, CDH3, CDH4, CDH6, CDHR1, CDK1, CDK10, CDK16, CDK2, CDK4, CDK5, CDK6, CDK7, CDK8, CDK9, CDKN1A, CDKN1B, CDKN1C, CDKN2A, CDKN2B, CDKN2D, CDON, CDS1, CDT1, CEBPB, CELA3B, CELF1, CELF2, CENPA, CENPE, CENPF, CENPN, CENPQ, CEP43, CEP70, CEP83, CEPT1, CERS1, CETN2, CFP, CHAF1B, CHAT, CHD1, CHD9, CHEK1, CHEK2, CHERP, CHFR, CHGA, CHMP4B, CHN2, CHPF, CHRM2, CHRM3, CHRM4, CHRNG, CHST5, CHUK, CIDEB, CIITA, CIRBP, CISD1, CISH, CITED1, CITED2, CKAP2, CKS2, CLASP2, CLC, CLCN3, CLCN5, CLDN2, CLDN3, CLDN4, CLDN5, CLEC3B, CLEC5A, CLGN, CLINT1, CLIP1, CLK1, CLMB, CLN8, CLPS, CLPTM1, CLSTN2, CLTA, CLU, CNIH2, CNKSR1, CNN1, CNN2, CNNM4, CNOT9, CNPPD1, CNTN1, CNTN2, COA1, COL15A1, COL18A1, COL1A1, COL1A2, COL2A1, COL4A1, COL5A2, COL6A3, COL7A1, COL8A1, COMMD1, COMMD8, COMT, COPA, COPS2, CORO7, COX4I1, COX5B, COX7C, COXFA4, COXFA4L3, CP, CPA3, CPE, CPEB2, CPEB4, CPM, CPNE5, CPOX, CPT1A, CPT2, CR1, CRABP1, CREB1, CREB3L1, CREB3L2, CREBBP, CREM, CRHBP, CRIM1, CRIP2, CRIPTO3, CRK, CRKL, CRLF1, CRP, CRY2, CRYAB, CRYBB2, CRYZ, CSAD, CSF1, CSF2, CSF2RA, CSF2RB, CSF3R, CSK, CSN2, CSN3, CSNK1A1, CSNK1D, CSNK1G3, CSNK2A1, CSNK2B, CSPG4, CSRP1, CST1, CTBP2, CTCF, CTH, CTNNA1, CTNNAL1, CTNNB1, CTNND1, CTPS1, CTSA, CTSB, CTSD, CTSE, CTSG, CTSH, CTSK, CTSO, CTSS, CTSV, CTSZ, CUL1, CUL5, CWC22, CX3CR1, CXCL10, CXCL11, CXCL12, CXCL13, CXCL2, CXCL8, CXCR4, CXCR5, CYBA, CYBRD1, CYCS, CYFIP1, CYP1B1, CYP2A6, CYP2J2, CYP2U1, CYP39A1, CYP3A5, CYP46A1, CYP4F12, CYP4X1, CYP4Z1, CYP51A1, CYTH1, CYTH2, CYTH3, DAB1, DACH1, DAG1, DAPK1, DAPK2, DARS1, DBF4, DBH, DBI, DBNDD1, DCC, DCN, DCP2, DCTD, DDB1, DDB2, DDC, DDIT3, DDOST, DDX17, DDX21, DDX24, DDX39A, DDX47, DECR1, DEF8, DEFA3, DEFB1, DEGS2, DENR, DEPDC1, DEPDC1B, DFFA, DGCR6, DGUOK, DHFR, DHRS1, DHRS3, DHRS7, DHRSX, DHX32, DIAPH3, DICER1, DIP2C, DKC1, DKK1, DKK4, DLAT, DLC1, DLG3, DLL1, DLST, DMAC2L, DMBT1, DNAAF9, DNAI4, DNAJA1, DNAJB6, DNAJC27, DNAL1, DNAL4, DNM1, DNM1L, DNM2, DNMT1, DNPH1, DPAGT1, DPY19L2, DPYSL4, DRAM1, DRC8, DRGX, DSC2, DSC3, DSG2, DST, DTX1, DUSP1, DUSP10, DUSP3, DUSP4, DUSP6, DUSP9, DVL1, DYNLL2, DYNLT1, DYRK1A, DYRK2, DYRK3, E2F1, E2F5, E2F8, EARS2, EBAG9, EBPL, ECH1, ECHS1, ECI2, EDEM2, EDEM3, EDN1, EDNRA, EDNRB, EDRF1, EEF1A1, EEF1E1, EFHD1, EFNA1, EFNA5, EGF, EGFR, EGLN2, EGR1, EHD4, EID1, EIF1, EIF1AX, EIF1AY, EIF2AK1, EIF2AK2, EIF2D, EIF2S3, EIF3A, EIF3B, EIF3I, EIF3K, EIF3L, EIF4A1, EIF4A2, EIF4EBP1, EIF4G1, EIF5A, ELANE, ELF3, ELK1, ELK4, ELMO1, ELN, ELOVL5, EMC1, EMC8, EMG1, EMP1, ENO1, ENO3, ENPP1, ENPP2, ENPP3, EOGT, EOMES, EP300, EPB41L3, EPB42, EPCAM, EPHA1, EPHA7, EPHB2, EPHB3, EPN3, EPO, EPRS1, EPS8, EPSTI1, ERBB3, ERBB4, ERCC1, ERCC2, ERCC3, ERCC4, ERCC8, ERF, ERG, ERICH1, ERRFI1, ESPL1, ESR1, ESRP1, ESYT2, ETFDH, ETS1, ETS2, ETV1, ETV4, ETV5, EVI2A, EXOSC6, EXOSC8, EXT1, EXT2, EXTL1, EXTL3, EZH2, F11, F2, F2R, F3, F7, F8, FABP5, FADS3, FAM169A, FAM181B, FAM241A, FAM89B, FANCA, FANCD2, FAP, FAR2, FARP2, FARS2, FAS, FASLG, FASN, FASTK, FAU, FAXC, FBL, FBN2, FBXL16, FBXO5, FBXW11, FCGR1A, FCHO1, FDFT1, FDPS, FEN1, FGB, FGF1, FGF11, FGF2, FGF4, FGF5, FGF9, FGFBP1, FGFR4, FGG, FGL1, FGL2, FIGNL1, FJX1, FKBP1A, FKBP2, FKBP4, FKBP5, FKBP8, FLT1, FMO4, FMO5, FMOD, FOS, FOSB, FOSL2, FOXA1, FOXC2, FOXN3, FOXO3, FOXO4, FOXP3, FRAT2, FRMD4B, FSCN1, FST, FTCD, FTH1, FTL, FTMT, FUBP1, FUBP3, FUT7, FUT8, FYN, FZD2, FZD6, FZD7, FZD9, G0S2, GAB1, GABRA1, GABRA2, GADD45A, GADD45B, GAGE6, GALNT10, GALNT12, GALNTL5, GALT, GAPVD1, GAS1, GAS2, GAS6, GATA3, GBE1, GBF1, GBP5, GCHFR, GCK, GCM1, GCSH, GDAP1, GDE1, GDF15, GDPD1, GDPD3, GDPD5, GFER, GFOD1, GFPT2, GGA1, GGA2, GH1, GHR, GHRH, GJA1, GJB4, GK, GLB1, GLDC, GLO1, GLUD2, GLYCTK, GLYR1, GM2A, GMFG, GNA11, GNA13, GNA14, GNA15, GNAI2, GNAI3, GNAQ, GNB1, GNB2, GNB4, GNB5, GNL3, GNS, GOLGA1, GOLGA8B, GORAB, GORASP2, GPAM, GPAT4, GPC2, GPD1, GPD2, GPNMB, GPR180, GPRC5A, GPRIN1, GPS2, GPX2, GRB10, GRB2, GRB7, GREB1L, GRHL2, GRIN2A, GRIP1, GRK1, GRK2, GRM7, GRN, GRWD1, GSG1, GSK3B, GSTA4, GSTM1, GSTM3, GSTP1, GTF2F1, GTF2H3, GTF3C1, GTPBP10, GTPBP6, GUCY1A1, GYG1, GYS1, H2AC14, H2AC6, H2AX, H2AZ2, H2BC1, H2BC21, H2BC26, H3C10, H4C16, H4C2, HACD3, HADHA, HAL, HBB, HBEGF, HCFC1, HCLS1, HDAC6, HELLS, HEMGN, HERPUD1, HEY1, HFE, HGF, HGS, HINT1, HIPK1, HIPK2, HLA-DOA, HLA-DOB, HLA-DPA1, HLA-DPB1, HLA-DQA1, HLA-DRB4, HLA-DRB5, HLA-G, HLF, HMGA1, HMGA2, HMGB2, HMGN4, HMMR, HNMT, HNRNPA1, HNRNPA2B1, HNRNPH1, HNRNPK, HNRNPL, HNRNPM, HNRNPR, HOMER2, HOMER3, HOXA9, HOXB3, HOXB9, HOXC4, HOXC5, HOXC6, HPD, HPGD, HPN, HPSE2, HRAS, HS1BP3, HS6ST3, HSD17B8, HSP90B1, HSPA1L, HSPA5, HSPA6, HSPA9, HSPB1, HSPB8, HSPB9, HSPG2, HUWE1, HYCC2, ICAM1, ICAM2, ICOSLG, ID3, IDH3A, IDH3B, IDI1, IDO1, IDO2, IDS, IER3, IFI16, IFI27, IFI35, IFI44L, IFIT1, IFITM1, IFITM2, IFITM3, IFNA2, IFNA5, IFNA6, IFNG, IFNGR1, IFNGR2, IFRD1, IFT74, IGBP1, IGF1R, IGF2, IGFBP3, IGFBP4, IGFBP5, IGFBP7, IGLL1, IGSF8, IKBKG, IL11, IL11RA, IL12B, IL12RB1, IL13, IL17A, IL17RB, IL18, IL18RAP, IL1A, IL1R1, IL2, IL20RA, IL2RB, IL2RG, IL3, IL33R, IL36G, IL4, IL6, IL6R, IL7R, INHBA, INHBB, INO80B, INPP1, INSIG1, IQSEC1, IRAK3, IRF5, IRF8, IRF9, ISCU, ISG20, ISL2, IST1, ITFG2, ITGA5, ITGA6, ITGAL, ITGAM, ITGAV, ITGB1, ITGB3BP, ITGB4, ITGB7, ITK, ITLN1, ITM2A, ITM2B, ITPR1, ITPR3, JAG1, JAK2, JAML, JARID2, JMJD8, JPT1, JUN, JUND, JUP, KAT2A, KATNA1, KBTBD2, KCNG3, KCNH2, KCNIP1, KCNK2, KCNK7, KCNQ2, KCNQ5, KDELR2, KDM5B, KDR, KDSR, KGD4, KHSRP, KIF11, KIF13B, KIF18B, KIF20A, KIF23, KIF2C, KIRREL1, KITLG, KIZ, KLB, KLC3, KLF13, KLF15, KLF4, KLF5, KLF6, KLF9, KLHDC10, KLHL24, KLHL5, KLK2, KLKB1, KLRC3, KPNA2, KPNA3, KPNA4, KRAS, KRT1, KRT13, KRT14, KRT17, KRT20, KRT4, KRT8, KRT81, KRT85, KRT86, KYNU, L1CAM, L3MBTL1, LAMB1, LAMB3, LAMC2, LAMP3, LAMP5, LAPTM4B, LAPTM5, LARGE2, LASP1, LATS2, LCK, LCP1, LDB2, LDHB, LDLR, LEPR, LEPROT, LETMD1, LGALS3BP, LHB, LHCGR, LIFR, LIG1, LIMA1, LIN28A, LINGO3, LIPG, LITAF, LMCD1, LMNA, LMO7, LMOD2, LMX1A, LONP1, LOX, LPAR1, LPAR2, LPAR6, LPCAT1, LPCAT2, LPIN1, LPL, LRCH4, LRFN4, LRIG1, LRP6, LRRC40, LRRFIP1, LSG1, LSM2, LST1, LTA, LTBP1, LTC4S, LTF, LUC7L3, LUM, LY6E, LY6K, LY86, LY96, LYPLA1, LYPLA2, LYRM1, LYSMD4, LZTS2, MACF1, MACROD1, MAD2L1, MAF, MAFB, MAFF, MAGEA6, MAK16, MALT1, MAMLD1, MANF, MAOA, MAP2K1, MAP2K2, MAP2K3, MAP2K4, MAP2K6, MAP3K1, MAP3K11, MAP3K5, MAP3K7, MAP3K8, MAP3K9, MAP4, MAP4K1, MAP4K4, MAPK10, MAPK14, MAPK3, MAPK8, MAPK8IP2, MAPKAP1, MAPRE3, MAPT, MARCKS, MARCKSL1, MARCO, MASP1, MASP2, MAT2A, MATN4, MATR3, MAX, MBNL2, MBOAT2, MCAM, MCL1, MCM10, MCM4, MCM6, MCOLN3, MDGA2, MDH2, MDM2, ME3, MECOM, MECR, MED12, MED15, MED16, MED6, MEF2C, MEF2D, MEGF6, MEI1, MELK, MEOX1, MEOX2, MEPCE, MERTK, MEST, METAP2, METTL9, MFAP5, MGLL, MGST1, MGST2, MGST3, MIA2, MICAL2, MIEF1, MIEN1, MIS18BP1, MKI67, MKNK1, MLH1, MLPH, MMD, MME, MMP1, MMP11, MMP19, MMP2, MMP24, MMP3, MMP7, MMP9, MMRN1, MOGAT1, MORN4, MPHOSPH9, MPO, MPZL2, MRC2, MRPL20, MRPL3, MRPL33, MRPS2, MRPS35, MRPS6, MS4A1, MSI2, MSMO1, MT2A, MTA1, MTA3, MTARC1, MTHFD2, MTIF2, MTM1, MTMR11, MTREX, MTRF1, MTRR, MTSS2, MUC1, MUC12, MUC3A, MUCL1, MUSK, MVP, MX1, MXI1, MYB, MYBL2, MYBPC2, MYC, MYCBP, MYH1, MYH14, MYH2, MYL3, MYL4, MYO1E, MYO5A, MYO5B, MYO7A, MYOD1, MYRIP, N4BP2L2, NAMPT, NAP1L1, NAT1, NAT9, NCAM1, NCAPH, NCK1, NCOA2, NCOA6, NCOR2, NDFIP2, NDN, NDRG1, NDUFA5, NDUFA7, NDUFAB1, NDUFB6, NDUFS5, NDUFS6, NECAP2, NEDD4, NEDD4L, NEDD9, NEK1, NEK11, NELFB, NELL1, NEO1, NET1, NETO2, NEU1, NEU3, NF1, NFATC1, NFIX, NFKB2, NFKBIA, NFYA, NFYB, NFYC, NGEF, NGF, NGRN, NIP7, NKD2, NKX3-2, NLRP1, NMRK1, NMU, NMUR1, NOD1, NOL4, NOL7, NOP56, NOTCH2, NOTCH3, NOTCH4, NOTUM, NOXA1, NPDC1, NPL, NPRL2, NPTX2, NPY, NPY1R, NQO1, NR0B2, NR1H2, NR1H3, NR1H4, NR1I2, NR2C2AP, NR3C1, NR4A1, NR4A2, NR4A3, NRARP, NRK, NRP1, NSDHL, NSF, NT5C, NT5E, NTRK1, NTRK3, NUCB2, NUDCD3, NUDT21, NUDT5, NUFIP2, NUMB, NUP210, NUP35, NUP50, NUP98, NUSAP1, NUTF2, NXF1, OAS1, OAS2, OASL, ODC1, OGT, OLAH, OLFM1, OLFM4, OLIG2, OLR1, OPA1, OPHN1, OR11H4, OR4D11, OR52J3, ORC6, ORM1, OSBPL3, OSBPL9, OSGIN1, OXA1L, OXTR, P2RX6, P3H2, P4HA1, P4HA2, PABPC4, PABPC4L, PAFAH1B1, PAICS, PAK1, PAK3, PAK4, PAPOLA, PAPOLG, PAPPA, PAQR4, PARP1, PAX6, PBK, PBRM1, PBX1, PBX2, PBX3, PBX4, PCBD2, PCCB, PCDH1, PCGF5, PCK2, PCLAF, PCLO, PCMTD1, PCOLCE2, PCSK1N, PCSK7, PDCD1, PDCD4, PDCD6IP, PDE10A, PDE1A, PDE4A, PDE4B, PDE4C, PDE4DIP, PDE7A, PDGFA, PDGFRA, PDGFRB, PDIA4, PDIA5, PDIA6, PDIK1L, PDK1, PDLIM5, PDPK1, PDSS1, PDZK1, PDZK1IP1, PECAM1, PEMT, PER2, PEX19, PFKFB3, PFKL, PFKP, PGAP1, PGF, PGK2, PGLYRP1, PGM1, PGM2, PGR, PGRMC1, PHACTR1, PHACTR3, PHF11, PHF19, PHF20L1, PHLDA1, PIAS3, PIDD1, PIGM, PIGN, PIGP, PIK3AP1, PIK3CA, PIK3CD, PIK3IP1, PIK3R1, PIK3R3, PIK3R4, PIK3R5, PIK3R6, PIM2, PIMREG, PIP4K2B, PIP4K2C, PISD, PITPNA, PKN1, PKP3, PLA2G2D, PLAGL1, PLBD1, PLCB2, PLCL1, PLD1, PLEKHA1, PLEKHA6, PLEKHB1, PLEKHG4, PLEKHG4B, PLEKHH1, PLEKHO1, PLIN4, PLK1, PLPP1, PLPP3, PLS3, PLXNA1, PML, PMM1, PMP2, PMP22, PMS2, PMVK, PNMA1, PNN, POLB, POLD1, POLE3, POLR1C, POLR1G, POLR2A, POLR2E, POLR2H, POLR3A, POLR3C, POLR3F, POTEG, POU2F2, POU4F1, POU4F2, PPA1, PPARD, PPARGC1A, PPL, PPME1, PPP1R12A, PPP1R12B, PPP1R13B, PPP1R15A, PPP1R3C, PPP2R3C, PPP2R5C, PPP2R5D, PPP3CA, PPP3CC, PPP3R1, PPP3R2, PPT2, PRAF2, PRC1, PRDX1, PRDX6, PREB, PRELID1, PRELID3B, PREX1, PRICKLE2, PRIM1, PRKAB1, PRKACA, PRKACB, PRKAG1, PRKAG3, PRKAR2B, PRKCA, PRKCB, PRKCI, PRKCZ, PRM1, PRMT1, PRMT5, PRNP, PROKR1, PROM1, PROS1, PRR3, PRRC1, PRSS2, PRSS23, PRSS48, PSAP, PSAT1, PSG9, PSIP1, PSMA2, PSMA6, PSMA7, PSMA8, PSMB1, PSMB10, PSMB7, PSMB8, PSMB9, PSMC3, PSMD12, PSMD13, PSMD14, PSMD4, PSMD6, PSMD7, PSMD8, PSME1, PSME4, PSPC1, PSPH, PTCH2, PTEN, PTGDS, PTGER1, PTGER3, PTGER4, PTGR1, PTGS2, PTK2, PTK7, PTP4A2, PTPN1, PTPN11, PTPN13, PTPN3, PTPRF, PTPRG, PTPRH, PTPRN, PTPRN2, PTPRU, PTRH2, PTS, PVR, PXDN, PYCR1, PYGL, PYGO2, PYY, QKI, QPCT, RAB11A, RAB11B, RAB11FIP4, RAB31, RAB34, RAB3IL1, RAB3IP, RAB5B, RAB7A, RABEP2, RABGAP1L, RABL3, RAC1, RAD17, RAD23B, RAD51AP1, RAD51B, RAD51C, RAD54L, RAF1, RALGDS, RAMP1, RANBP6, RAP1A, RAP1GAP, RAPGEF1, RAPGEF3, RAPGEF4, RARA, RARS1, RASGRF1, RASGRP2, RASSF5, RASSF6, RASSF7, RASSF8, RBCK1, RBFOX1, RBL2, RBM24, RBM25, RBM26, RBM38, RBP1, RBPJ, RCAN1, RCHY1, RCOR2, RCVRN, REC114, RECQL4, RELA, RELN, REN, RET, REXO2, RFC4, RFC5, RFPL3, RGCC, RGS10, RGS2, RGS21, RGS6, RGS7, RHBDD3, RHOA, RHOB, RHOF, RHOG, RHOH, RHOU, RIGI, RIMS1, RIPK1, RIPK3, RNASE4, RNF122, RNF139, RNF149, RNF17, RNFT2, RNPS1, RO60, ROBO4, RPA1, RPE, RPE65, RPL10, RPL12, RPL13, RPL17, RPL22L1, RPL3, RPL31, RPL35, RPLP0, RPLP2, RPN1, RPN2, RPS11, RPS12, RPS17, RPS19, RPS20, RPS4X, RPS5, RPS6KA3, RPS6KA6, RPS8, RRAGD, RRAS, RRAS2, RRM1, RRN3, RSL1D1, RSU1, RTEL1, RUNX1, RUSC1, RUVBL2, RXRA, RYK, RYR1, S100A3, S100A4, S100A6, S100A8, S100PBP, S1PR3, SACM1L, SAMSN1, SARDH, SASH1, SAT1, SATB1, SAYSD1, SBNO1, SCLY, SCN4B, SCOC, SCP2, SCRG1, SCYL1, SDC1, SDC3, SDF4, SEC23A, SEC23IP, SEC24B, SEC31A, SEC61A1, SEH1L, SEL1L, SELE, SELENOM, SELENOP, SELL, SELP, SELPLG, SEMA3E, SEMA4C, SEPHS1, SEPHS2, SERF2, SERINC3, SERPINA1, SERPINA7, SERPINB1, SERPINB13, SERPINB2, SERPINB5, SERPINB8, SERPINE1, SERPINE2, SERPING1, SESN1, SETD4, SF3A1, SFMBT2, SFN, SFPQ, SFR1, SFRP1, SFRP4, SFTPA1, SFTPA2, SFXN3, SGCE, SGK1, SGPL1, SGTB, SH2B1, SH2B3, SH2D2A, SH3BGRL, SH3BP1, SH3BP4, SH3BP5, SH3D19, SHC1, SHMT1, SHMT2, SHQ1, SIDT2, SIGIRR, SIN3A, SIPA1, SIRPA, SIRT5, SKP2, SLA2, SLAMF7, SLC12A2, SLC12A5, SLC12A7, SLC12A9, SLC16A2, SLC16A6, SLC16A8, SLC18A2, SLC19A2, SLC1A4, SLC22A2, SLC22A5, SLC24A1, SLC25A27, SLC25A3, SLC25A36, SLC25A5, SLC25A51, SLC26A11, SLC27A2, SLC27A4, SLC27A5, SLC27A6, SLC2A4, SLC30A5, SLC30A7, SLC32A1, SLC34A2, SLC35A1, SLC35D1, SLC38A3, SLC39A5, SLC3A1, SLC41A2, SLC41A3, SLC44A5, SLC49A4, SLC4A4, SLC5A6, SLC66A3, SLC6A14, SLC6A18, SLC6A8, SLC7A1, SLC7A5, SLC7A7, SLC7A8, SLCO3A1, SLFN11, SLIT2, SLIT3, SLITRK2, SLPI, SMAD1, SMAD2, SMAD4, SMAD5, SMAD7, SMARCB1, SMARCD3, SMC4, SMIM11, SMPD1, SMUG1, SMURF1, SNAI3, SNRPC, SNRPD3, SNRPG, SNRPN, SNTA1, SNTB2, SNX13, SNX17, SNX27, SOCS1, SOCS2, SOCS3, SOCS6, SOD2, SOD3, SORBS1, SORD, SOS1, SOS2, SOX4, SOX9, SP110, SP3, SPANXA1, SPCS3, SPHKAP, SPP1, SPRR1A, SPRY1, SPSB1, SPTBN1, SQLE, SRC, SRCIN1, SREBF1, SRF, SRGN, SRP14, SRP72, SRRD, SRSF2, SRSF7, SRSF9, SRXN1, SSBP1, SSBP2, SSH1, SSR1, SSR4, ST3GAL1, ST3GAL6, ST6GALNAC1, ST6GALNAC2, ST6GALNAC4, ST6GALNAC6, ST8SIA1, ST8SIA4, STAG1, STAG3, STAM2, STARD4, STAT1, STAT3, STAT4, STAT5A, STAT5B, STAT6, STAU1, STC2, STEAP1, STIL, STK11, STMN1, STMN3, STRBP, STUB1, STX3, STXBP3, SUCLG2, SUN1, SUPT16H, SUSD2, SUSD6, SYNCRIP, SYNE2, SYNGR2, SYNJ2, SYNJ2BP, SYNPO, SYNRG, SYT2, TAB1, TAB2, TAB3, TACC3, TAF1, TAF1B, TAF2, TAF5L, TAGLN, TAGLN2, TAL1, TALDO1, TANK, TAPBP, TARP, TARS1, TBATA, TBC1D19, TBC1D3B, TBC1D9, TBCE, TBCEL, TBK1, TBPL1, TBX19, TBX4, TBXA2R, TCF12, TCF21, TCF3, TCF7, TCL1A, TCP1, TDRD9, TEF, TERF1, TERT, TESK1, TESPA1, TEX9, TF, TFCP2L1, TFDP1, TFDP2, TFEB, TFF1, TFF3, TFG, TFPI, TFR2, TGFB1, TGFB2, TGFB3, TGFBR1, TGIF1, TGOLN2, THBS1, THEM4, TIAL1, TIAM2, TIMM17B, TIMP3, TIMP4, TINAGL1, TIPARP, TJP2, TJP3, TK1, TLCD3B, TLCD4, TLE1, TLK1, TLN1, TLR1, TLR10, TLR2, TLR4, TM4SF1, TM4SF4, TMBIM6, TMED2, TMEM117, TMEM121, TMEM126A, TMEM129, TMEM138, TMEM14B, TMEM201, TMEM204, TMEM259, TMEM45A, TMEM97, TMOD1, TMPRSS13, TMPRSS2, TMSB10, TMTC1, TNC, TNF, TNFAIP2, TNFAIP3, TNFAIP8, TNFRSF10A, TNFRSF10B, TNFRSF10D, TNFRSF13C, TNFRSF1A, TNFRSF25, TNFSF10, TNFSF13B, TNFSF8, TNNI2, TNP1, TNRC6B, TNXB, TOB1, TOB2, TOGARAM1, TOMM34, TOMM70, TOP1, TOP2A, TOPBP1, TOX3, TP53, TP53I11, TP53I3, TP53INP1, TP53INP2, TPD52, TPGS2, TPI1, TPM1, TPR, TPX2, TRADD, TRAF1, TRAF3, TRAF3IP2, TRAM1, TRD, TRIB1, TRIB2, TRIB3, TRIM24, TRIM28, TRIM31, TRIM47, TRIM68, TRIM8, TRIP6, TRO, TSC2, TSC22D1, TSC22D2, TSC22D3, TSHR, TSPAN1, TSPAN5, TSPAN8, TSPO, TST, TTLL4, TTR, TUB, TUBA1B, TUBA3D, TUBA4A, TUBB2A, TUBB2B, TUBB3, TUBB4A, TUBB4B, TUBB6, TUFT1, TUG1, TULP1, TXN, TXNDC17, TXNIP, TXNL4A, TYK2, TYMS, TYR, TYRO3, UACA, UAP1, UBA2, UBA52, UBAP2L, UBD, UBE2A, UBE2C, UBE2D2, UBE2E1, UBE2G1, UBE2I, UBE2L3, UBE2O, UBE2S, UFD1, UFM1, UGCG, UGT1A10, UGT1A7, UGT2B28, UNC45B, UNC5B, UPF2, UPK1A, UPP1, UQCR10, UQCR11, UROD, USP1, USP18, USP26, USP32, USP9X, USP9Y, UST, UVRAG, VAMP5, VAPB, VAV1, VAV3, VCAN, VDAC2, VEGFA, VGF, VGLL4, VLDLR, VMP1, VN1R1, VOPP1, VPS33A, VPS35, VRK1, VRK3, VWF, WAPL, WASF2, WASL, WDHD1, WDR3, WDR33, WDR74, WFDC2, WNK3, WNT3A, WNT9B, WSB1, WWP1, WWTR1, XBP1, XK, XPC, XPNPEP2, XPO1, XPOT, XRCC4, XYLT2, YARS1, YKT6, YPEL5, YRDC, YWHAG, YWHAH, YWHAQ, YWHAZ, ZAP70, ZBED4, ZBED8L, ZBP1, ZBTB10, ZBTB14, ZBTB16, ZBTB44, ZBTB48, ZC3H12A, ZCCHC24, ZDHHC11, ZDHHC5, ZFP36, ZFP36L1, ZFR, ZGPAT, ZHX2, ZIC2, ZIC3, ZMAT3, ZMYM2, ZMYND19, ZNF180, ZNF217, ZNF22, ZNF260, ZNF266, ZNF274, ZNF280D, ZNF362, ZNF449, ZNF516, ZNF70, ZNF711, ZNF792, ZNF84, ZNF91, ZYX
